Paper: PMC8342540
Source: Rummagene, which extracts columns of genes from supplementary tables. Genes are given as human symbols even where the study used another organism, and not in the table's order.

Column: 41467_2021_24929_MOESM4_ESM.xlsx-Supp_Fig_11c_Acaca-Well_Position_1
Genes (19): C6orf47, ARHGEF15, F2, CLIC1, F9, F10, F3, PRB3, ELSPBP1, F5, F12, ATP5PF, BAG6, WHR1, F8, F11, MSH5, F7, GPANK1
